Gene lists read by software from the paper's tables and supplementary files (Rummagene). Names were converted to human gene symbols, whatever the organism studied; row order is not kept.

Genes (9): DDX1, DDX39B, DDX6, DHX15, DHX9, G3BP1, MCM7, MOV10, SNRNP200
Column: main.nxml-Table_2-Gene

Genes (844): A2M, AATF, ABCD3, ABCF2, ACAD9, ACIN1, ACTA1, ACTB, ACTG1, ACTN1, ACTN4, ACTR2, ACTR3, ADSS2, AGO2, AGRN, AHNAK, AKAP8, ALYREF, ANK2, ANP32B, ANXA1, ANXA2, AP2A2, AP2B1, AP3B1, AP3D1, AP3M1, AP3M2, AP3S1, APTX, ARF1, ARF4, ARF5, ARG1, ARHGEF2, ARID1A, ARID3A, ARPC1A, ARPC1B, ARPC2, ARPC3, ARPC4, ARPC5, ARPC5L, ASNS, ATAD3B, ATAD3C, ATL3, ATP1A1, ATP2A2, ATP5F1A, ATP5F1B, ATP5F1C, ATP5MK, ATP5PO, ATXN2, ATXN2L, AUP1, AZGP1, BAG2, BANF1, BAZ1A, BBX, BCLAF1, BFSP1, BLTP2, BPIFA2, C1QB, C1R, C3, C4A, CAD, CALCOCO1, CALM3, CALML5, CALU, CAND1, CANX, CAPRIN1, CAPZA1, CAPZA2, CAPZB, CASC3, CASP14, CAV1, CAVIN1, CAVIN3, CBLN1, CBX3, CCDC50, CCN1, CCT2, CCT3, CCT4, CCT5, CCT6A, CCT7, CD44, CDC42, CDC42BPG, CDC5L, CDH1, CDIPT, CDK1, CEP152, CEP55, CETN2, CETN3, CFL1, CGN, CHCHD3, CHERP, CHP1, CHUK, CIAO2B, CIRBP, CKAP4, CLIC1, CLK3, CLTA, CLTC, CNBP, COASY, COIL, COL17A1, COL4A1, COPB1, CORO1C, CP, CPSF2, CPSF6, CPSF7, CREB1, CRYAB, CSE1L, CSNK1A1, CSNK2A1, CSNK2B, CSTA, CTNNA1, CTNNA2, CTNNB1, CTNND1, CTPS1, CTTN, CUX1, CYC1, DAZAP1, DBN1, DBNL, DBT, DCD, DDB1, DDOST, DDX1, DDX17, DDX18, DDX20, DDX21, DDX39B, DDX3X, DDX41, DDX46, DDX5, DDX50, DDX6, DHCR7, DHRS4, DHX15, DHX36, DHX9, DLAT, DLD, DLST, DNAI7, DNAJA1, DNAJA2, DNAJA3, DNAJB11, DNAJB6, DOCK7, DPM1, DR1, DRAP1, DSC1, DSC3, DSG1, DSP, DYNC1H1, DYNC1I2, DYNLL2, DYNLRB1, ECSIT, EEF1A1, EEF1B2, EEF1D, EEF1G, EEF2, EFHD2, EFTUD2, EIF1AX, EIF3F, EIF4A1, EIF4A3, EIF4E, EIF4G1, EIF5A, EIF6, ELAVL1, ELOB, ELOC, ENO1, EPB41L5, EPPK1, ERBIN, ERH, ERLIN2, ERO1B, ESPN, ESRRA, ESYT2, EZR, FABP5, FAM120A, FAM199X, FASN, FAU, FBL, FIP1L1, FKBP10, FLII, FLNA, FLNB, FMO4, FMR1, FN1, FNBP1, FOS, FUS, FXR1, G3BP1, G3BP2, GAPDH, GCAT, GCN1, GEMIN2, GEMIN5, GID8, GIPC2, GLG1, GLUD1, GNAI1, GNB1, GNG12, GRN, H1-4, H1-5, H2AX, H2AZ2, H2BC17, H3-5, H4C1, HADHA, HADHB, HMGA1, HMGA2, HNF1B, HNRNPA0, HNRNPA1, HNRNPA2B1, HNRNPA3, HNRNPAB, HNRNPC, HNRNPD, HNRNPDL, HNRNPF, HNRNPH1, HNRNPH2, HNRNPH3, HNRNPK, HNRNPL, HNRNPM, HNRNPR, HNRNPU, HNRNPUL1, HNRNPUL2, HSP90AA1, HSP90AB1, HSPA1B, HSPA5, HSPA6, HSPA8, HSPA9, HSPB1, HSPD1, HSPE1, HTATSF1, IDH3A, IFIT5, IGF2BP1, IGF2BP2, IGF2BP3, IGLL5, ILF2, ILF3, IMMT, IMPDH2, INF2, INTS7, IPO5, IPO7, ISG15, ITGA6, ITGB4, ITIH3, ITPRID2, JUNB, JUND, JUP, KARS1, KATNAL2, KCMF1, KCNIP3, KDELR1, KDELR2, KHDRBS1, KHSRP, KIF3C, KMT2C, KPNA1, KPNA2, KPNA3, KPNA4, KPNA6, KPNB1, LACTB, LAD1, LAMA3, LAMB3, LAMC1, LAMC2, LARP1, LARP4, LARP7, LEO1, LGALS3, LGALS7, LIG3, LIMA1, LMNA, LMNB1, LMO7, LONP1, LRRC1, LRRC59, LRRFIP2, LRTM3, LSM12, LSM8, LUC7L, LUC7L2, LUC7L3, LUZP1, LYPLA2, LYZ, MACROH2A1, MAGOH, MAIP1, MAP2K3, MAT2A, MATR3, MAX, MCM7, MCRIP1, MCU, MEPCE, MGST3, MINK1, MITF, MLF2, MOV10, MPRIP, MRPL12, MSI2, MTCH2, MTFR1L, MTHFD1, MYBBP1A, MYCBP, MYH10, MYH14, MYH9, MYL12A, MYL3, MYL4, MYL6, MYL6B, MYO15A, MYO18A, MYO1B, MYO1C, MYO1D, MYO1F, MYO5B, MYO6, NAF1, NAP1L1, NAV2, NCBP1, NCOA5, NDRG3, NDUFA13, NDUFA8, NDUFS3, NEDD1, NFYC, NKAPL, NOL6, NOL9, NONO, NOP56, NOP58, NPEPPS, NPM1, NPM3, NUBP2, NUCLEOLIN, NUDT21, NUFIP2, NUP93, OSTC, PABPC1, PABPC4, PABPN1, PARP1, PCBP1, PCBP2, PCK2, PCMT1, PCNA, PDHA1, PDHB, PDHX, PDLIM7, PELP1, PEX5, PGAM5, PHAX, PHB1, PHF5A, PHGDH, PIP, PKM, PKP2, PKP3, PLCXD3, PLEC, PLEKHS1, PNKP, PNN, POLB, POLDIP3, POLE3, POLR2H, POLR2I, POPDC1, POU3F2, PPA1, PPFIBP1, PPIA, PPM1G, PPP1CA, PPP1CB, PPP1CC, PPP1R12A, PPP1R12B, PPP1R9B, PPP2CA, PPP2R1A, PPP2R2A, PPP6C, PPP6R3, PRDX1, PRG3, PRMT5, PRPF19, PRPF4, PRPF8, PRPSAP1, PRRC2A, PRRC2C, PRSS3, PSMA2, PSMA5, PSMC1, PSMC3, PSMC4, PSMC6, PSMD1, PSMD11, PSMD12, PSMD2, PSMD9, PSPC1, PTBP1, PTGES3, PTPRZ1, PUF60, PURA, PURB, PWP1, PYCR1, RAB10, RAC1, RACK1, RALY, RAP1B, RARS1, RBBP4, RBM14, RBM15, RBM17, RBM25, RBM27, RBM39, RBM47, RBM8A, RBMS1, RBMX, RC3H1, RCN2, RFC2, RFC3, RFC4, RIOK1, RNF126, RNPS1, RO60, RPA1, RPA2, RPL10, RPL10A, RPL11, RPL12, RPL13, RPL13A, RPL14, RPL15, RPL17, RPL18, RPL18A, RPL19, RPL21, RPL22, RPL22L1, RPL23, RPL23A, RPL24, RPL26L1, RPL27, RPL27A, RPL28, RPL3, RPL30, RPL31, RPL32, RPL35, RPL35A, RPL36, RPL36AL, RPL37A, RPL38, RPL4, RPL5, RPL6, RPL7, RPL7A, RPL8, RPL9, RPLP0, RPLP1, RPLP2, RPN1, RPN2, RPS10, RPS11, RPS12, RPS13, RPS14, RPS15, RPS15A, RPS16, RPS17, RPS18, RPS19, RPS2, RPS20, RPS21, RPS23, RPS24, RPS25, RPS26, RPS27, RPS27A, RPS27L, RPS28, RPS29, RPS3, RPS3A, RPS4X, RPS5, RPS6, RPS7, RPS8, RPS9, RPSA, RRBP1, RRP12, RRP9, RTCB, RTRAF, RUFY3, RUVBL1, S100A10, S100A14, S100A7, S100A8, S100A9, SACK1H, SAFB, SALL1, SAP18, SATB2, SDF2, SDF2L1, SDHA, SEC61A1, SENP3, SERBP1, SERPINB12, SET, SF1, SF3A1, SF3A2, SF3A3, SF3B1, SF3B2, SF3B3, SF3B4, SF3B5, SF3B6, SFN, SFPQ, SFXN3, SGSM1, SH3BP4, SHFL, SHMT2, SHROOM2, SIPA1L1, SIPA1L3, SKP1, SLC25A1, SLC25A10, SLC25A11, SLC25A12, SLC25A13, SLC25A3, SLC25A4, SLC25A5, SLC25A6, SLC2A1, SLC4A1AP, SLIRP, SNRNP200, SNRPA, SNRPA1, SNRPB, SNRPB2, SNRPC, SNRPD1, SNRPD2, SNRPD3, SNRPE, SNRPF, SNRPG, SNU13, SNW1, SNX2, SNX4, SON, SOX2, SPATS2, SPECC1, SPECC1L, SPTAN1, SPTBN1, SPTLC1, SPTLC3, SQSTM1, SRP14, SRP9, SRPK1, SRRM1, SRRM2, SRRT, SRSF1, SRSF11, SRSF3, SRSF6, SRSF7, SRSF9, SSB, SSBP1, SSR1, SSR3, SSR4, SSRP1, STAU1, STK39, STOML2, STON2, STRA8, STRAP, STRN3, SUCLA2, SUCLG2, SUMO1, SUPT16H, SUPT5H, SURF4, SYCE1, SYNCRIP, SYNE1, SYNE2, SYNPO, TAGLN2, TARDBP, TBP, TCP1, TECR, TEX10, TFCP2, THOC2, THOC6, THOC7, THRAP3, TIMM50, TIMP3, TINAGL1, TJP1, TM9SF3, TMED5, TMEM165, TMEM33, TMOD3, TMPO, TNNT1, TNPO3, TOM1, TOMM22, TOMM40, TOP1, TPM1, TPM3, TPM4, TPT1, TRA2B, TRIM23, TSLIG3A, TTC31, TTN, TUBA1A, TUBA1B, TUBA1C, TUBA4A, TUBB, TUBB2A, TUBB2B, TUBB3, TUBB4A, TUBB4B, TUBB6, TUBB8, TUBG1, TUBGCP2, TUFM, TWF1, TXN, U2AF2, UACA, UBAP2L, UBE2G2, UBP1, UBR5, UBTF, UCK2, UGDH, UPF1, UQCR10, USF1, USF2, USP10, VCP, VDAC2, VIM, VIRMA, VPS4A, WDR18, WDR26, WDR41, WDR77, WIPI1, WTAP, XPC, XPO1, XPOT, XRCC1, XRCC5, XRCC6, XRN2, YBX1, YBX3, YIPF5, YLPM1, YTHDF2, YWHAB, YWHAE, YWHAG, YWHAH, YWHAQ, YWHAZ, ZC3H18, ZC3H7A, ZCCHC3, ZFP36L2, ZFP42, ZNF326, ZNF365, ZNF582, ZNF609, ZRANB2, ZW10
Column: mmc4.xlsx-protein-Gene; mmc4.xlsx-peptide-Gene

Genes (89): ACTN3, ANP32A, AP1B1, AP2A1, AP3B2, ARF3, ATF1, ATP2A1, C4B, CAV3, CCT6B, CETN1, CLTCL1, COL4A5, CPS1, CSNK1A1L, CSNK2A3, CTPS2, DDX39A, DHRS4L2, DHX57, DYNLL1, DYNLRB2, EFHD1, EIF1AY, EIF4A2, EIF4G3, EPB41L4B, ERLIN1, ERO1A, FBLL1, FLNC, FXR2, GAPDHS, GLUD2, HSPA1A, HSPA2, IPO8, KDELR3, KPNA5, LARP1B, LCN1, LRRFIP1, MACF1, MACROH2A2, MAGOHB, MYL1, MYO1A, MYO1E, NAP1L4, NIN, NKAP, PABPC4L, PCBP3, PDHA2, PKLR, PPP1R9A, PPP2CB, PPP2R1B, PRKX, PYCR2, RBBP7, RBM23, RBMS3, RC3H2, RPL10L, RPL26, RPL36A, RPSA2, S100A7A, SAFB2, SATB1, SCRIB, SEC61A2, SETSIP, SLC25A31, SNRPN, SRSF4, STRBP, TAF15, TBPL2, TFCP2L1, TOP1MT, TRIOBP, TUBB8B, TUBG2, UCK1, YBX2, ZC3H7B
Column: mmc4.xlsx-protein-Protein_group_gene

Paper: PMC12887166
